Paper: PMC8071957
Gene lists read by software from the paper's tables and supplementary files (Rummagene). Names were converted to human gene symbols, whatever the organism studied; row order is not kept.

Column: Table_1.xlsx-Sheet1-Unnamed_2
Caption: Molecular Signatures Database (MSigDB) (https://www.gsea-msigdb.org/gsea/msigdb/index.jsp). The genes involved in each pathway are presented in **Supplementary Table 1**  Click here for additional data file
Genes (10): AGMAT, AGMO, AGXT, AAAS, ALDH18A1, ACAD8, NR1H2, ALDOA, ABHD3, CHAC1

Column: Table_1.xlsx-Sheet1-Unnamed_3
Genes (11): ACADSB, CHAC2, ALDOB, ABHD4, DGAT1, ADPGK, NR1H3, ATP12A, GLS, AGXT2, ALDH18A1

Column: Table_1.xlsx-Sheet1-Unnamed_4
Genes (11): ALAS1, CNDP2, ALDH1B1, GLS2, PLIN1, ACHE, ATP4A, ALDOC, DGAT2, ACAT1, ALDOA

Column: Table_1.xlsx-Sheet1-Unnamed_5
Genes (12): ALDH2, ALDH6A1, GCLC, RXRA, GLUD1, ALAS2, ACP6, DERA, GK, ENO1, ATP4B, ALDOB

Column: Table_1.xlsx-Sheet1-Unnamed_6
Genes (12): ALDOC, GCLM, ALDH3A2, ENO2, FBP1, RXRB, GLUD2, ATP5F1A, AUH, GK2, AGK, AMT

Column: Table_1.xlsx-Sheet1-Unnamed_7
Genes (11): ENO3, ALDH4A1, AOC2, AGPAT1, FBP2, ATP5F1B, GK3, BPGM, GGCT, BCAT1, GLUL

Column: Table_1.xlsx-Sheet1-Unnamed_8
Genes (11): AGPAT2, GGT1, ALDH7A1, FBP1, G6PD, GPAM, BCAT2, GOT2, ATP5F1C, AOC3, ENO1

Column: Table_1.xlsx-Sheet1-Unnamed_9
Genes (11): ENO2, AGPAT3, GPI, BCKDHA, GPAT2, BHMT, GGT5, KYAT1, FBP2, ALDH9A1, ATP5F1D

Column: Table_1.xlsx-Sheet1-Unnamed_10
Genes (11): ATP5F1E, LPIN1, AGPAT4, AMD1, G6PC1, OAT, H6PD, GGT6, BCKDHB, CBS, ENO3

Column: Table_1.xlsx-Sheet1-Unnamed_11
Genes (11): PFKL, PYCR1, AGPAT5, G6PC2, BCKDK, GAPDH, LPIN2, ATP5MC1, AOC1, GGT7, CHDH

Column: Table_1.xlsx-Sheet1-Unnamed_12
Genes (10): ALPI, GAPDHS, LPIN3, G6PC3, GSS, ARG1, CTH, DBT, PYCR2, PFKM

Column: Table_1.xlsx-Sheet1-Unnamed_13
Genes (11): DAO, PYCR3, DLD, GAPDH, GCK, OPLAH, ARG2, MOGAT1, ATP5MC2, ARF1, PFKP

Column: Table_1.xlsx-Sheet1-Unnamed_14
Genes (10): GAPDHS, ATP5MC3, ARF3, PGD, ASL, GCKR, DLD, RIMKLA, ECHS1, MOGAT2

Column: Table_1.xlsx-Sheet1-Unnamed_15
Genes (10): AWAT2, MOGAT3, ASS1, RIMKLB, DMGDH, ATP5ME, GNPDA1, GOT1, HIBADH, PGLS

Column: Table_1.xlsx-Sheet1-Unnamed_16
Genes (8): AZIN2, GAMT, GOT2, HIBCH, PGM1, GNPDA2, BCHE, ATP5MF

Column: Table_1.xlsx-Sheet1-Unnamed_17
Genes (7): GPI, GATM, CKB, ATP5MG, HSD17B10, BMX, PGM2

Column: Table_1.xlsx-Sheet1-Unnamed_18
Genes (8): GCAT, CKM, PRPS1, CDIPT, IVD, HK1, ATP5PB, MDH1

Column: Table_1.xlsx-Sheet1-Unnamed_19
Genes (8): HK2, GLDC, MCCC1, ATP5PD, CDS1, MDH2, PRPS1L1, CKMT1A

Column: Table_1.xlsx-Sheet1-Unnamed_20
Genes (8): MCCC2, ATP5PF, CKMT1B, PRPS2, HK3, PC, GLYCTK, CDS2

Column: Table_1.xlsx-Sheet1-Unnamed_21
Genes (8): NDC1, PPM1K, CKMT2, PCK1, RBKS, GNMT, ATP5PO, CEPT1

Column: Table_1.xlsx-Sheet1-Unnamed_22
Genes (8): RPE, MAOA, CHAT, NUP107, CPS1, ATP6AP1, PCK2, SLC25A44

Column: Table_1.xlsx-Sheet1-Unnamed_23
Genes (7): RPEL1, CHKA, PGAM1, DAO, ATP6V0A1, MAOB, NUP133

Column: Table_1.xlsx-Sheet1-Unnamed_24
Genes (7): CHKB, RPIA, GAMT, PHGDH, ATP6V0A2, PGAM2, NUP153

Column: Table_1.xlsx-Sheet1-Unnamed_25
Genes (7): TALDO1, PIPOX, PGK1, ATP6V0A4, CHPT1, GATM, NUP155

Column: Table_1.xlsx-Sheet1-Unnamed_26
Genes (7): PGK2, CPNE1, NUP160, GLS, TKT, ATP6V0B, PSAT1

Column: Table_1.xlsx-Sheet1-Unnamed_27
Genes (7): SLC25A1, PSPH, CPNE3, ATP6V0C, GLS2, NUP188, TKTL1

Column: Table_1.xlsx-Sheet1-Unnamed_28
Genes (7): TKTL2, CPNE6, SLC25A10, ATP6V0D1, GLUD1, NUP205, SARDH

Column: Table_1.xlsx-Sheet1-Unnamed_29
Genes (6): CPNE7, ATP6V0D2, SDS, GLUD2, NUP210, SLC25A11

Column: Table_1.xlsx-Sheet1-Unnamed_30
Genes (6): SHMT1, CRLS1, GLUL, ATP6V0E1, NUP214, SLC25A12

Column: Table_1.xlsx-Sheet1-Unnamed_31
Genes (6): CSNK2A1, ATP6V0E2, NUP35, SHMT2, SLC25A13, GOT1

Column: Table_1.xlsx-Sheet1-Unnamed_32
Genes (6): NUP37, GOT2, SRR, SLC37A1, CSNK2A2, ATP6V1A

Column: Table_1.xlsx-Sheet1-Unnamed_33
Genes (5): ATP6V1B1, LAP3, CSNK2B, NUP42, SLC37A2

Column: Table_1.xlsx-Sheet1-Unnamed_34
Genes (5): DDHD1, SLC37A4, MAOA, ATP6V1B2, NUP43

Column: Table_1.xlsx-Sheet1-Unnamed_35
Genes (5): DDHD2, NUP50, MAOB, TPI1, ATP6V1C1
